Paper: PMC13780274
Gene lists read by software from the paper's tables and supplementary files (Rummagene). Names were converted to human gene symbols, whatever the organism studied; row order is not kept.

Column: FEBS-293-6843-s001.xlsx-Table_S1-Table_S1_Differentially_expressed_genes_in_MCF7_cells_cultured_at_5_O₂_versus_18_O₂_in_DMEM
Genes (2061): AAAS AARD AARS2 AASS ABAT ABCA12 ABCA4 ABCB9 ABCC11 ABCC12 ABCC4 ABCC8 ABCG2 ABCG4 ABHD8 ABI3BP ABLIM2 ABLIM3 ABRAXAS1 ABTB1 ACACB ACAP1 ACCS ACER2 ACOT7 ACOX2 ACP5 ACSF3 ACTA2 ACTG2 ACTL8 ACVRL1 ACYP2 ADAM11 ADAM12 ADAMTS13 ADAMTS15 ADAMTS6 ADAMTS7 ADAMTSL3 ADAMTSL4 ADCY7 ADD3 ADGRB2 ADGRE2 ADGRF4 ADI1 ADM ADORA1 ADORA2A ADORA2B ADPRH ADPRM ADRA2B AEBP1 AFF3 AFP AGK AIF1L AIFM3 AK4 AK9 AKAP12 AKAP19 AKR1C1 AKR1C2 ALB ALCAM ALDH1A1 ALDH1B1 ALDH7A1 ALDOC ALG10 ALOX12B ALOX15B ALPK3 ALYREF AMDHD1 AMN1 AMY2B ANAPC5 ANGPT1 ANGPT4 ANGPTL4 ANKK1 ANKRA2 ANKRD2 ANKRD24 ANKRD37 ANKRD40 ANKS1B ANLN ANO1 ANP32A ANP32E ANTXR1 AOX1 AP1S3 AP3B2 APBA1 APBB1 APELA APLF APLP1 APOA1 APOBEC3H APOE APOLTP APOO APPL2 ARHGAP11A ARHGAP24 ARHGAP30 ARHGAP31 ARHGAP36 ARHGAP9 ARHGDIG ARHGEF19 ARHGEF39 ARID5A ARL10 ARL4C ARL4D ARL6IP4 ARMH1 ARRDC4 ASB13 ASCL2 ASF1B ASPM ASRGL1 ATAD2 ATAD3C ATAD5 ATF5 ATOH8 ATOSA ATP1A3 ATP5MC1 ATP6V0A4 ATP6V1G2 ATP8A1 ATP8A2 ATP8B2 ATP9A ATPAF1 AUNIP AURKA AURKB AXIN2 AZIN2 B3GALT5 B4GALNT1 B4GALNT3 B4GALT2 BACE2 BAIAP2L2 BARD1 BASP1 BATF2 BAX BBC3 BBS12 BCAS4 BCAT2 BCKDK BCL11B BCL2 BCS1L BDH2 BEND3 BFSP2 BICDL2 BIK BIRC3 BIRC5 BKGD BLM BLNK BMERB1 BMF BNIP3 BOLA2B BOLA3 BORA BORCS7 BRCA1 BRCA2 BRI3BP BRIP1 BRME1 BSN BSPRY BTBD6 BTBD9 BTG2 BTN2A2 BTN3A3 BUB1 BUB1B C13orf46 C17orf113 C17orf75 C18orf54 C19orf67 C1QL1 C1QL4 C1QTNF6 C1QTNF9B C1orf116 C21orf58 C2CD4C C2CD5 C2orf72 C3orf18 C5 C5orf34 C8G C8orf48 C9orf40 CA12 CABYR CACHD1 CACNA1D CACNA1F CACNA1I CACNB2 CACNG8 CACYBP CALCOCO1 CALCR CALHM4 CALHM5 CALM1 CALM3 CALML5 CAPN14 CAPN5 CAPN8 CAPN9 CAPS CAPS2 CARD10 CARD6 CASD1 CASP4 CATSPERE CATSPERG CAVIN1 CBR3 CBX5 CBY3 CCDC106 CCDC116 CCDC144A CCDC146 CCDC154 CCDC159 CCDC167 CCDC170 CCDC18 CCDC184 CCDC194 CCDC200 CCDC28B CCDC3 CCDC73 CCDC74A CCDC74B CCHCR1 CCM2L CCN1 CCN2 CCN3 CCNA1 CCNA2 CCNB1 CCNB2 CCND3 CCNE2 CCNF CCNG1 CCNG2 CCNP CCR10 CCT7 CD302 CD37 CD72 CD74 CDC20 CDC25A CDC25C CDC45 CDC6 CDC7 CDCA2 CDCA3 CDCA4 CDCA5 CDCA7 CDCA7L CDCA8 CDH18 CDH24 CDK1 CDK2 CDKN1A CDKN2C CDKN3 CDT1 CEACAM1 CEACAM16 CEACAM19 CEACAM5 CEACAM6 CEMIP CEND1 CENPA CENPE CENPF CENPH CENPI CENPK CENPM CENPN CENPQ CENPS CENPU CENPW CEP120 CEP128 CEP152 CEP55 CEP57L1 CES3 CFAP210 CFAP221 CFAP276 CFAP45 CFAP58 CFD CGB7 CHAC2 CHAF1A CHAF1B CHCHD10 CHD4 CHD9NB CHEK1 CHEK2 CHI3L1 CHN1 CHP2 CHRM1 CHRNA5 CHRNA7 CHST1 CHST9 CHTF18 CIMAP1B CIMAP3 CINP CIP2A CISH CIT CITED2 CITED4 CKAP2L CKS1B CLCN7 CLCNKA CLEC18B CLEC3A CLEC7A CLMB CLMP CLN3 CLN6 CLSPN CLSTN2 CMSS1 CMYA5 CNBP CNGB3 CNIH2 CNTN1 CNTNAP1 CNTNAP2 COCH COL12A1 COL14A1 COL21A1 COL24A1 COL27A1 COL28A1 COL2A1 COL4A3 COL4A5 COL5A1 COL5A2 COL5A3 COL6A2 COL6A3 COL7A1 COLGALT2 COLQ COMMD1 COPZ2 COQ3 CORO1A COTL1 COX16 CPAMD8 CPAP CPE CPM CPNE2 CPOX CPQ CPS1 CRABP2 CRACDL CRAT CREB3L1 CREBRF CRELD1 CRIP1 CRLF1 CRPPA CSE1L CSF1R CSPG5 CSRP2 CST9 CSTA CTHRC1 CTNNAL1 CTNND2 CTPS1 CTRB1 CTRB2 CTSH CTSS CTXN1 CXCL8 CXCR4 CYBB CYCS CYP1A1 CYP24A1 CYP26B1 CYP2A6 CYP2E1 CYP2S1 CYP3A5 CYP4F22 CYSRT1 DAB2 DAB2IP DAPK2 DBF4 DBF4B DCDC2 DCLK1 DCLRE1A DCLRE1B DCXR DDIAS DDIT3 DDO DDX60 DEF6 DEFB1 DEFB126 DENND2C DEPDC1 DEPDC1B DET1 DGAT2 DHDH DHFR DHRS11 DHRS2 DHRS4L2 DHTKD1 DIAPH3 DIO1 DISC1 DISP2 DLEC1 DLGAP3 DLGAP5 DLK2 DLX3 DMBX1 DMC1 DMRTA1 DNAAF3 DNAH1 DNAI1 DNAJC15 DNAJC6 DNAJC9 DNMT1 DNMT3B DOCK4 DOCK8 DOK1 DONSON DPCD DPF1 DPH6 DPYSL3 DPYSL4 DPYSL5 DRAM1 DRC2 DRC8 DRD4 DSCC1 DSE DSN1 DTL DTYMK DUOX1 DUOXA1 DUSP1 DUSP10 DUSP12 DUSP13B DUSP15 DUSP5 DUSP9 DUT DYNC2I2 DYNLRB2 DYRK1B DYRK4 DYSF E2F1 E2F2 E2F7 E2F8 EBF4 ECEL1 EDA2R EDIL3 EDN1 EEF1AKMT2 EEFSEC EFHD2 EFNA3 EFNA5 EGR1 EGR2 EGR3 EGR4 EHD2 EIF2B3 EIF4EBP1 EIF5A EIF5AL1 ELAPOR1 ELF3 ELFN1 ELOVL6 EME1 EML1 ENC1 ENDOD1 ENO1 ENPP1 ENPP2 ENPP3 ENTPD2 ENTREP3 EPHA2 EPHB2 EPHB3 EPM2A EPS8L3 ERAL1 ERBB4 ERCC6L ERFE ERG ERV3-1 ESAM ESCO2 ESPL1 ESRRB ESYT3 ETV4 EXD3 EXO1 EXOSC8 EZH2 F12 F7 FAAP24 FABP5 FAH FAM107B FAM110B FAM110D FAM111B FAM114A1 FAM124A FAM131C FAM149A FAM156A FAM161A FAM167A FAM169A FAM194C FAM222A FAM227A FAM229B FAM3B FAM81A FAM86B1 FAM86B2 FANCA FANCB FANCD2 FANCE FANCG FANCI FANCM FARSB FAS FAT4 FAXDC2 FBN2 FBP2 FBXL13 FBXO32 FBXO5 FCGR1A FCGRT FCN3 FEN1 FGFR3 FH FHIT FIBCD1 FIGNL1 FILIP1L FIRRM FJX1 FKBP5 FLT1 FLT4 FMNL3 FMO4 FN3KRP FNDC10 FNIP1 FNTB FOS FOSB FOXC1 FOXD3 FOXI1 FOXM1 FOXN1 FOXO1 FOXO6 FOXRED2 FRK FRMPD2 FRRS1 FRY FSCN1 FSD1 FSIP1 FSIP2 FST FSTL4 FXYD6 FYB2 FZD9 GABARAPL1 GABBR1 GABPB1 GABRD GADD45A GADD45G GADD45GIP1 GAL GALE GALNT15 GALNT6 GALR2 GAMT GAPDH GARS1 GAS2L2 GASK1A GASK1B GBP3 GCGR GDF15 GDPD1 GEM GEN1 GFY GGACT GGCT GGH GGN GGT5 GINS1 GINS2 GINS3 GINS4 GIPR GK GLB1L2 GLIPR2 GLP1R GMNN GNA14 GNAI1 GNAZ GNG10 GNG13 GNG4 GNPTG GNRH2 GOLGA7B GOLGA8A GOLGA8H GOT2 GPAT3 GPC3 GPC5 GPI GPN3 GPNMB GPR132 GPR139 GPR146 GPR153 GPR156 GPR173 GPR27 GPR50 GPRC5B GPRIN3 GPSM2 GPT GPT2 GPX2 GRIN2C GRK6 GRM4 GRM6 GSG1L GSN GSTM2 GSTM5 GSTP1 GTPBP3 GTSE1 GUCA1B GUCY1B1 GULP1 GXYLT2 H1-0 H1-10 H1-3 H2AC13 H2AC21 H2AX H2AZ1 H2AZ2 H2BC18 H2BC21 H2BC8 H3C10 H3C13 H3C6 H4C15 H4C16 H4C5 H4C8 HAPLN1 HAPSTR2 HASPIN HAUS5 HAUS8 HCAR2 HDAC8 HELLS HEPACAM2 HEYL HGD HGFAC HHAT HIC1 HIRIP3 HIVEP3 HJURP HK2 HLA-DQB1 HLF HLX HMGB1 HMGB2 HMGB3 HMMR HNF4G HNRNPA2B1 HNRNPD HOXA13 HOXD12 HPDL HPRT1 HPSE HROB HSD17B1 HSD17B11 HSD17B8 HSH2D HSPA14 HSPB9 HSPD1 HSPG2 HTR1D HUNK HYAL1 HYKK ICA1L ICAM1 ICOSLG IDH2 IDUA IER2 IER3 IER5 IFIT1 IFIT2 IFIT3 IFRD2 IFT46 IFT56 IFTAP IGDCC4 IGF2BP1 IGFBP2 IGFBP3 IGFBP5 IGFBP6 IGFBPL1 IGFL1 IGFN1 IGSF1 IKBKE IKZF2 IL10RA IL15 IL17REL IL19 IL1RN IL22RA1 IL2RB IL32 IL3RA IL6R IL6ST IMPA2 IMPG2 INCENP INPP4B INPP5D INSYN1 IQCC IQGAP3 IRS2 ISL2 ISM2 ITGA2B ITGAM ITGB1BP2 ITGB3BP ITGB4 ITGB5 ITGB6 ITGB8 ITIH6 ITPKA ITPR1 ITPR2 IYD IZUMO4 JAG2 JAM3 JCAD JTB JUN JUNB JUND KANK3 KAT14 KCNC1 KCND1 KCNG1 KCNH2 KCNH3 KCNJ10 KCNJ13 KCNJ15 KCNN4 KCNS3 KCTD12 KCTD16 KCTD17 KCTD6 KDELR3 KDM4D KDM5B KDM7A KIAA0513 KIAA0930 KIAA2012 KIF11 KIF14 KIF15 KIF18A KIF18B KIF20A KIF20B KIF21B KIF22 KIF23 KIF24 KIF2C KIF4A KIF5C KIFC1 KIRREL1 KIT KLC3 KLC4 KLF11 KLF12 KLF9 KLHL13 KLHL24 KLK1 KLRG2 KNDC1 KNL1 KNSTRN KNTC1 KPNA2 KRABD2 KRT17 KRT24 KRT80 KRT81 KRT83 KRT86 KRTAP5-1 KRTAP5-9 KSR1 KYAT1 L1CAM LACC1 LAD1 LAMB3 LAMC2 LAMC3 LAT LBH LCA5 LCAT LCN12 LCN9 LDHA LDLRAD4 LDLRAP1 LGI4 LHX2 LHX6 LIF LIG1 LIN7A LINGO1 LIPE LMCD1 LMNB1 LMNB2 LMO3 LNPK LOC102723996 LOC102724428 LOC124904411 LOC728743 LPAR5 LPAR6 LRATD1 LRFN1 LRFN2 LRG1 LRIG1 LRP1 LRP2 LRR1 LRRC10B LRRC15 LRRC20 LRRC4 LRRC59 LRRCC1 LRRK1 LTB LURAP1L LUZP2 LY6E LYAR LYPD1 LYPD3 MAB21L4 MACC1 MACROH2A2 MAD2L1 MAD2L2 MAGED4 MAGI2 MAGOHB MAMLD1 MAOA MAP1A MAP1B MAP1LC3B2 MAP2 MAP3K20 MAP3K6 MAP4K2 MAP6 MAPK4 MAPK8IP2 MARS1 MAST4 MASTL MATK MC1R MCC MCM10 MCM2 MCM3 MCM4 MCM5 MCM6 MCM7 MCM8 MCOLN3 MCRIP1 MCUB MDH1B MED12L MEF2C MEGF10 MELK MELTF MEST METTL26 MFAP2 MFSD2A MGAM MGAM2 MGAT5B MGLL MGP MICAL2 MINAR1 MIP MIS18A MKI67 MLLT3 MMACHC MME MMEL1 MMP13 MMP25 MMS22L MND1 MNMIP1 MNS1 MOV10L1 MOXD1 MPI MPP1 MPP2 MPZL2 MR1 MRAS MRM2 MRPL11 MRPL12 MRPL21 MRPL35 MRPL40 MRPL48 MRPL54 MRPL58 MRPS2 MRTO4 MSH2 MSI1 MSMB MST1 MSTO1 MT1F MT1X MT2A MTFP1 MTFR2 MTHFD1 MTMR11 MTMR7 MUC1 MUC19 MUC5AC MUCL1 MUTYH MXD1 MXD3 MXD4 MXRA8 MYBL2 MYBPH MYCL MYCN MYL5 MYL7 MYO15A MYO15B MYO16 MYO19 MYO1F MYOM1 MYOZ1 MZF1 N4BP2L1 N4BP3 NAALADL2 NACC1 NASP NAT1 NAT16 NAT8 NAT9 NATD1 NAV3 NBEA NBEAL1 NBPF4 NCAPD2 NCAPD3 NCAPG NCAPG2 NCAPH NCAPH2 NCF2 NCKAP5 NCKAP5L NCMAP NDC1 NDC80 NDST2 NDUFA5 NDUFB10 NDUFC2 NEDD9 NEIL3 NEK2 NEK3 NEK4 NEMP2 NES NET1 NEU1 NEURL1 NEURL1B NEUROG2 NEUROG3 NFIX NGFR NHLH2 NIBAN1 NIPAL2 NKAIN1 NKD1 NLE1 NLRP6 NME1 NMU NMUR2 NOLC1 NOP53 NOP56 NOS3 NOTCH4 NPAS1 NPAS3 NPIPA3 NPIPA7 NPL NPNT NPPA NPR3 NPW NPY5R NR2E3 NR3C1 NR4A1 NR4A2 NR4A3 NR5A2 NRAP NRCAM NRGN NRM NRXN2 NSG2 NTF4 NTMT1 NTN3 NTRK2 NUCLEOLIN NUDT1 NUDT8 NUF2 NUP205 NUP210 NUP88 NUP93 NUSAP1 NXNL2 NXPH3 NXPH4 NYAP1 OAF OAZ3 ODAM ODC1 OIP5 OLAH OLFML2A OLFML3 ONECUT1 OPRD1 OPTN ORC1 ORC3 ORC6 OSBPL5 OSCAR OTUD7A OXCT1 P2RX2 P2RY2 P3H3 P3H4 P4HA2 PABPC1L2A PACRG PACSIN3 PADI1 PADI2 PAK3 PALD1 PALM3 PAQR5 PAQR8 PARD3B PARL PARP2 PARP8 PARVB PBK PBXIP1 PCBD2 PCDH1 PCDH7 PCDH9 PCDHA2 PCDHA3 PCDHA4 PCDHA7 PCDHA8 PCDHAC1 PCDHGA1 PCDHGA2 PCDHGA8 PCLAF PCNA PCNX2 PCOLCE2 PCP4L1 PDE10A PDE11A PDE4A PDE4B PDE4C PDE5A PDE7B PDGFRA PDIA2 PDK1 PDK4 PDLIM2 PDLIM3 PDSS1 PDZD4 PEG10 PELI2 PERCC1 PFKFB3 PFKFB4 PFKP PGAM1 PGAM4 PGBD1 PGBD5 PGK1 PGLYRP1 PGLYRP2 PGM1 PGM2L1 PGPEP1 PGPEP1L PGR PHEX PHF19 PHF21B PHGDH PHLDA3 PHLDB2 PIF1 PIGA PIGU PIH1D2 PIK3IP1 PIK3R3 PIM1 PIMREG PIPOX PITX1 PKM PKMYT1 PKP1 PLA1A PLA2G3 PLA2G4C PLAGL2 PLBD1 PLCB2 PLCD1 PLCH1 PLCL1 PLCXD2 PLD4 PLEKHF1 PLEKHG6 PLEKHO1 PLGLB2 PLIN2 PLK1 PLK4 PLK5 PLTP PLXDC1 PLXDC2 PLXNA2 PMEPA1 PMP22 PNPLA6 PNPLA7 PNRC1 POC1A POFUT1 POGLUT3 POLA1 POLA2 POLD1 POLD2 POLD3 POLE POLE2 POLN POLQ POLR1G POLR2I POLR2J2 POLR2J3 POLR3G POLR3K POMGNT2 POP7 POTEE POTEF POTEI POU2F3 POU5F1B POU6F1 PPARGC1A PPFIA2 PPFIA4 PPIF PPIH PPIL1 PPM1E PPM1J PPP1CC PPP1R3B PPP1R3G PRB3 PRC1 PRDM12 PRELID2 PRELP PRIM1 PRIMA1 PRKCG PRKG1 PRKN PRMT5 PROB1 PROCR PROS1 PRPF4 PRPH PRPSAP1 PRR11 PRR15L PRR4 PRRT3 PRRT4 PRRX2 PRSS57 PRXL2B PSCA PSG9 PSMB10 PSMC3 PSMC3IP PSTPIP2 PTCHD4 PTGER2 PTGER4 PTGES2 PTGS1 PTH1R PTN PTP4A1 PTPN21 PTPRN PTPRN2 PTTG1 PUDP PWP2 PXDNL PXMP2 PXYLP1 PYCR1 PYCR3 QDPR R3HCC1 RAB15 RAB17 RAB29 RAB30 RAB3A RAB3C RAB3IL1 RAB40B RAC3 RACGAP1 RAD21 RAD51AP1 RAD54B RAD54L RAD9A RADIL RANBP1 RAP1GAP2 RAPGEF3 RAPSN RASA4 RASA4B RASD1 RASD2 RASGRF1 RASGRP1 RASGRP3 RASL10B RASL11B RASSF9 RBBP8NL RBBP9 RBFOX3 RBL1 RBMS2 RCAN2 RCBTB1 RCN3 RCOR2 RECK REEP4 RELB RELL2 RELT RENBP RETREG1 REXO5 RFC2 RFC3 RFC4 RFC5 RFLNB RGPD3 RGS14 RGS22 RGS6 RGS8 RHBDL2 RHD RHEBL1 RHOH RHOQ RHOV RIBC1 RIBC2 RIMKLA RIMS3 RIN2 RIOK2 RIPOR2 RIPOR3 RLN2 RMI1 RMI2 RNASEH2A RNASEH2C RND1 RND3 RNF128 RNF157 RNF180 RNF224 RNF26 RNFT1 ROR2 RORC RPA1 RPA2 RPA3 RPL17 RPL39L RPRML RPS26 RPS27L RPS6KA2 RPS6KA4 RPS6KL1 RRM1 RRM2 RRM2B RSAD2 RSPH4A RSPO1 RTN2 RTP4 RUMY1 RUMY2 RUMY4 RUNX2 RYR2 S100A14 S100P S1PR5 SAAL1 SACK1D SAE1 SALL4 SAMD14 SAMD4A SAMD9 SAMD9L SAPCD2 SART1 SAT1 SAT2 SCARA3 SCN4A SCNN1A SCRT1 SCUBE1 SCUBE2 SDCBP SDCBP2 SDF2L1 SDK1 SDR42E2 SELENOP SELENOW SEMA3D SEMA3E SEMA5B SEMA6B SEMA6C SEPTIN6 SERPINA1 SERPINA11 SERPINA12 SERPINA4 SERPINA9 SERPINE1 SERPINF1 SERPINF2 SERPING1 SESN1 SESN2 SESN3 SEZ6 SFR1 SGCG SGF29 SGK1 SGO1 SGO2 SGPP2 SH2B2 SH3GL3 SHANK3 SHC2 SHC3 SHC4 SHCBP1 SHISA2 SHISA8 SHLD1 SIPA1L2 SIRPA SIVA1 SKA1 SKA3 SKOR1 SKP2 SLC11A1 SLC12A2 SLC12A4 SLC12A6 SLC13A5 SLC16A10 SLC16A14 SLC16A3 SLC16A4 SLC16A6 SLC16A9 SLC22A15 SLC22A31 SLC25A10 SLC25A16 SLC25A23 SLC25A41 SLC25A53 SLC26A1 SLC26A2 SLC29A1 SLC2A4RG SLC30A3 SLC34A3 SLC38A2 SLC38A3 SLC39A1 SLC39A10 SLC41A3 SLC47A1 SLC49A3 SLC4A10 SLC5A8 SLC6A14 SLC6A16 SLC8A1 SLC8A2 SLC9A3 SLC9A5 SLC9B1 SLCO2A1 SLCO4A1 SLCO4C1 SLIRP SLIT1 SLIT2 SLITRK5 SMAD3 SMAD6 SMC1B SMC4 SMIM10L2A SMIM13 SMIM3 SMIM31 SMIM32 SMOC1 SMOC2 SMPD3 SMPD4 SMTNL2 SNAP25 SNAP91 SNAPIN SNCA SNRNP25 SNRNP40 SNRPA SNRPD3 SNRPF SNTA1 SNTB1 SNX32 SOAT2 SOBP SOD3 SORBS3 SOWAHA SOWAHD SOX18 SOX2 SOX6 SP6 SPAG5 SPATA18 SPATA24 SPATA31J1 SPATC1 SPC24 SPC25 SPDL1 SPDYE1 SPDYE2 SPDYE2B SPDYE6 SPHK2 SPINK1 SPMAP2 SPMIP1 SPNS1 SPOCD1 SPOCK2 SPSB4 SPTBN4 SPTBN5 SRD5A3 SRI SRM SRMS SRSF1 SRSF2 SSPN SSRP1 SSTR2 SSTR5 SSX2IP ST3GAL2 ST6GALNAC4 ST8SIA4 STAC3 STARD8 STAT4 STC1 STIL STMN1 STMND1 STON1 STX19 STX1B STXBP6 SULT2B1 SUSD4 SUV39H1 SUV39H2 SWT1 SYBU SYCE3 SYDE1 SYNE1 SYNM SYNPO SYP SYT11 SYT12 SYT15 SYT15B SYT3 TACC3 TAF5 TAGLN TAGLN2 TBC1D19 TBC1D31 TBC1D3D TBC1D3E TBCCD1 TBKBP1 TBX20 TBXA2R TCF19 TCHP TCIM TCN1 TCOF1 TCP11L2 TEAD4 TEDC1 TEDC2 TELO2 TENM3 TERT TESC TEX14 TEX15 TEX19 TEX30 TEX52 TFAP4 TFDP1 TFF2 TFF3 TFPI TFRC TGFB2 TGFB3 TGFBR2 TGM1 THBS1 THOP1 THPO THRSP TICRR TIMELESS TIMM10 TIMP3 TINAGL1 TIPIN TK1 TLCD3A TM4SF1 TMC4 TMC5 TMCC2 TMCC3 TMEM108 TMEM109 TMEM150A TMEM178B TMEM179 TMEM198 TMEM231 TMEM266 TMEM270 TMEM37 TMEM45B TMEM51 TMEM52 TMEM54 TMEM97 TMOD1 TMPO TMPRSS11A TMPRSS13 TMPRSS4 TNF TNFAIP3 TNFRSF10B TNFRSF11A TNFRSF11B TNFRSF18 TNNT1 TNS4 TNXB TOMM40 TONSL TOP2A TOX2 TP53INP1 TP53TG3 TP73 TPBGL TPH1 TPI1 TPM3 TPX2 TRAIP TRANK1 TRAP1 TRHR TRIM17 TRIM22 TRIM28 TRIM38 TRIM47 TRIM5 TRIM50 TRIM71 TRIM74 TRIM9 TRIP13 TROAP TRPV1 TSEN15 TSKU TSNAXIP1 TSPAN11 TSPAN15 TSPAN31 TSPEAR TSPYL2 TTC34 TTC5 TTC7A TTK TTLL3 TTLL6 TTLL9 TTN TTYH1 TTYH2 TUBA1B TUBA1C TUBA4A TUBAL3 TUBB TUBB2A TUBB2B TUBB3 TUBB4A TUBB4B TUBB6 TUBG1 TUBGCP3 TXNIP TYMS TYRO3 UBALD2 UBAP1L UBE2C UBE2QL1 UBE2S UBE2T UBTF UCHL1 UHRF1 ULBP1 UNC5A UNC5B UNC5C UNC5CL UNC93B1 UNG UPK1A UQCC3 USP1 USP2 USP50 VASH2 VAV1 VCAN VKORC1 VPS13C VRK1 VTCN1 VTN VWA2 VWCE VXN WARS1 WBP1 WDHD1 WDR45 WDR54 WDR62 WDR75 WDR76 WDR81 WFIKKN1 WIPF1 WLS WNT10B WNT2B WNT5B WNT7B WRAP53 WSCD1 XK XPC XRCC2 XRCC3 XTBD1 YBX2 YPEL2 YPEL3 YPEL5 ZACN ZBTB32 ZDHHC12 ZFP2 ZFP36 ZFP36L1 ZIC5 ZMAT3 ZMAT4 ZMYND15 ZNF157 ZNF22 ZNF224 ZNF233 ZNF30 ZNF311 ZNF341 ZNF345 ZNF367 ZNF382 ZNF385C ZNF395 ZNF404 ZNF445 ZNF460 ZNF473 ZNF483 ZNF496 ZNF506 ZNF511 ZNF541 ZNF546 ZNF551 ZNF569 ZNF608 ZNF619 ZNF629 ZNF695 ZNF713 ZNF717 ZNF724 ZNF732 ZNF878 ZNF883 ZNF891 ZNRD2 ZPR1 ZSCAN26 ZSCAN31 ZSWIM6 ZSWIM8 ZWINT

Column: FEBS-293-6843-s001.xlsx-Table_S2-Table_S2_Differentially_expressed_genes_in_MCF7_cells_cultured_at_5_O₂_versus_18_O₂_in_Plasmax
Genes (1451): AARS1 ABAT ABCA1 ABCA12 ABCA13 ABCA4 ABCC3 ABCG1 ABCG2 ABLIM2 ABTB3 ACAN ACAP1 ACAT2 ACKR3 ACOT7 ACOX2 ACP7 ACR ACSL4 ACSL5 ACSS2 ACTA2 ACTG2 ADA ADAM12 ADAM2 ADAMTS15 ADAMTS19 ADAMTS7 ADAMTS8 ADAMTSL3 ADAMTSL4 ADAT3 ADCY1 ADCY3 ADGRB1 ADGRB2 ADORA1 ADRA1B ADRA1D ADRA2A ADRA2B ADSS1 AFAP1L2 AFF2 AGPS AGR2 AGR3 AHNAK2 AKAP6 AKR1B1 ALB ALDH1L2 ALDH3B2 ALDOC ALOX5 ALPG ALS2CL ALYREF AMFR AMN ANG ANK3 ANKFN1 ANKRD18B ANKRD2 ANKRD22 ANXA5 ANXA6 ANXA8 AOX1 APCDD1 APLN APOA1 APOBEC3B APOD APOLD1 AQP1 AQP3 AREG ARHGAP22 ARHGAP23 ARHGAP26 ARHGAP30 ARHGAP36 ARHGDIB ARHGDIG ARHGEF2 ARHGEF25 ARHGEF3 ARHGEF38 ARHGEF40 ARL4D ARMH4 ARNT2 ARPIN ARPP21 ARRB1 ARSG ARSK ART4 ASCL1 ASF1B ASIC4 ASPG ASPNAT ATAD3C ATP10B ATP13A4 ATP2C2 ATP8A2 AZGP1 B3GNT6 B3GNT9 B4GALNT1 B9D2 BACE1 BACH2 BAG3 BCAR3 BCAS1 BCAT1 BCL2 BDKRB2 BEX2 BHLHA15 BIRC3 BLK BMAL2 BMP2 BMP4 BMP5 BMP8B BMPER BOLA2B BRCA1 BRIP1 BRME1 C14orf132 C16orf95 C19orf33 C1QL1 C1QTNF1 C1orf115 C1orf21 C1orf226 C20orf204 C21orf58 C2CD4A C2CD4C C2orf72 C3orf18 C3orf52 C4B C6orf141 C9orf152 CA12 CA5B CACNA2D3 CACNA2D4 CACNG1 CACNG6 CALB2 CALCA CALCR CALHM1 CALML5 CAMK2B CAMK2N1 CAMK2N2 CAPN3 CAPN5 CARD9 CASTOR1 CATSPER1 CBS CCDC106 CCDC110 CCDC166 CCDC187 CCDC188 CCDC192 CCDC80 CCDC83 CCK CCL2 CCL5 CCM2L CCN3 CCN5 CCNB3 CCND3 CCNE2 CCR4 CD22 CD302 CD34 CD36 CD47 CD5 CD63 CD74 CDADC1 CDC25A CDC45 CDC6 CDCA7 CDH11 CDH13 CDH4 CDHR2 CDK2 CDKL1 CDKN1C CDKN2B CDT1 CDYL2 CEACAM1 CEBPB CEBPG CELF3 CELSR2 CENPH CENPQ CENPU CENPV CERK CERKL CERS1 CES3 CFAP119 CFB CFHR3 CGNL1 CHAF1B CHCHD1 CHD5 CHDH CHGA CHPT1 CHRD CHRM1 CHRM4 CHST1 CIART CILP2 CIMAP1B CKB CLCN4 CLDN1 CLDN15 CLEC1A CLGN CLIC6 CLMP CLPB CLSPN CLU CMKLR2 CMYA5 CNIH2 CNOT12 CNPY4 CNTFR COCH COL11A1 COL12A1 COL13A1 COL18A1 COL1A2 COL21A1 COL24A1 COL2A1 COL4A5 COL4A6 COL5A1 COL6A2 COL6A3 COL8A1 COL8A2 COLGALT2 COMP CORO1A COX6C COXFA4L2 COXFA4L3 CPA6 CPAMD8 CPNE2 CPO CRB2 CREB5 CRELD2 CRIM1 CRMP1 CRYAB CRYBG2 CSF1R CSPG5 CSRNP3 CSRP2 CSTA CTNNAL1 CTSD CTSS CTSZ CX3CL1 CXCL12 CXCL14 CXCL16 CXCL3 CXCL8 CYB5D1 CYBA CYBRD1 CYP1A1 CYP1B1 CYP24A1 CYP26A1 CYP26B1 CYP2E1 CYP2S1 CYP2W1 CYP4F2 DAPK1 DAPK2 DCAF4L1 DCDC2 DCN DCX DDIT3 DDIT4 DEGS2 DENND3 DENND5B DGLUCY DHFR DHRS2 DHRS3 DIO3 DKK1 DKK3 DLC1 DLGAP3 DLL4 DLX3 DMC1 DMRTA1 DMTN DNAH7 DNHD1 DOCK1 DOCK10 DOCK11 DOCK2 DOK3 DONSON DPEP1 DPP4 DPYSL4 DPYSL5 DSCC1 DTL DUSP4 DUSP9 DYRK2 E2F1 E2F2 E2F7 ECEL1 EDA EDIL3 EEPD1 EFCAB6 EFNA2 EFR3B EGFR EGLN2 EGR2 EGR3 EGR4 EHBP1L1 EHF EIF4EBP1 ELAVL2 ELFN1 ELMO1 ELN ELOVL2 ELOVL5 ELOVL6 EMP3 EMX1 ENG ENTPD3 ENTPD8 ENTREP1 ENTREP2 EPB41L2 EPHA10 EPHA4 EPHB3 EPHX4 EPN3 ERFE ERN1 ERVMER34-1 ESAM ESR1 EVA1C EVL F10 F3 F5 F7 FABP5 FADS1 FADS2 FAH FAM110D FAM111B FAM131B FAM156B FAM167B FAM178B FAM184A FAM194C FAM20A FAM20C FAM216A FAM222A FAM229B FANCD2 FANCI FAT4 FBLIM1 FBLN5 FBN1 FBN2 FBXL22 FBXL6 FBXO2 FBXO32 FCN2 FCRLA FDFT1 FER1L6 FGD2 FGF13 FGF18 FGF21 FGF22 FGFBP2 FGG FH FHDC1 FHL1 FHL2 FHOD3 FIBIN FJX1 FKBP14 FKBP4 FLOT2 FLT1 FLT3 FLT4 FMNL3 FN1 FNDC10 FOLR1 FOS FOXI1 FOXN1 FREM2 FRK FRMPD3 FSCN1 FSD1 FST FSTL3 FYB2 FYN FZD7 FZD8 FZD9 GABRP GABRQ GAD1 GADD45A GADD45G GAL GALK1 GALNT13 GALNT16 GALNT18 GALNTL6 GAREM2 GAS6 GAS7 GATA3 GATA4 GBP1 GBP2 GBP4 GBX2 GCK GCNT2 GCOM1 GCSAM GDF6 GDI2 GDPD1 GDPD3 GFI1 GFPT1 GFRA1 GFRA2 GGACT GINS2 GINS4 GJA1 GK GLDC GLI1 GLRA3 GLRX GLTPD2 GLUD2 GMDS GNAO1 GNG4 GOLGA8Q GPC6 GPER1 GPNMB GPR143 GPR161 GPR3 GPR37L1 GPR50 GPR87 GPRC5A GPSM3 GREB1 GREB1L GREM1 GRID1 GRIN1 GRIN3B GRM4 GSDMB GSN GTPBP2 H1-0 H1-3 H2BC5 H3C10 H4C12 H4C15 H4C16 HACL1 HAS2 HAUS1 HBA1 HBA2 HCN4 HEG1 HELLS HHEX HIP1 HIVEP3 HKDC1 HLA-A HLA-B HLA-DOB HLA-DPA1 HLA-DRA HLA-DRB1 HLA-F HLX HMCN1 HMGA1 HMOX1 HNRNPA3 HNRNPD HOXA6 HOXC13 HOXC4 HOXC6 HPDL HPGD HPRT1 HPX HS3ST5 HS6ST3 HSD17B8 HSH2D HSP90AA1 HSP90AB1 HSPA8 HTR1D HTRA1 HUNK IBSP ICAM1 ID1 ID3 ID4 IDH1 IDH2 IFI30 IFI6 IFIT2 IGDCC3 IGFBP3 IGFBP6 IGFBP7 IGFBPL1 IGFL1 IGFLR1 IGSF1 IGSF5 IL17C IL17RB IL19 IL20 IL24 IL2RB IL32 IL36RN IL4I1 IMPDH2 INHA INHBE INPP5F INPP5J INSIG1 INSM1 INSR IRF9 IRS2 IRX3 IRX5 ISM1 ISM2 ITGA11 ITGAE ITGAM ITGB6 ITGB8 IVNS1ABP IYD JAG1 JAG2 JAK2 JAM3 JPH1 JPH2 JPH4 KANK2 KAT6B KATNAL2 KCNAB1 KCNAB3 KCNC1 KCNC4 KCNE2 KCNG1 KCNH2 KCNIP3 KCNJ10 KCNJ3 KCNK12 KCNK13 KCNK2 KCNK5 KCNK6 KCNN4 KCNQ4 KCNQ5 KCNT1 KCTD11 KCTD12 KIF1A KIF21B KIF5C KIRREL1 KISS1R KIT KITLG KLF2 KLF4 KLF8 KLHDC7B KLHL32 KLHL35 KLK2 KLK7 KRT1 KRT10 KRT13 KRT15 KRT16 KRT17 KRT18 KRT19 KRT23 KRT4 KRT6A KRT6C KRT79 KRT8 KRT81 KSR1 KSR2 KYNU LAMA3 LAMP3 LARP6 LASP1NB LBH LCN2 LEAP2 LEF1 LFNG LGR4 LGSN LHFPL2 LHFPL6 LHX2 LIF LIG1 LIN7A LIPG LIPK LIPT2 LKAAEAR1 LOC102724428 LOC102724594 LOC124902392 LOC128125816 LONP1 LOXL1 LOXL2 LOXL3 LOXL4 LPCAT4 LRATD1 LRFN5 LRG1 LRP4 LRP8 LRRC20 LRRC39 LRRC4 LRRC45 LRRC73 LRRC8C LRRCC1 LRRIQ1 LRRN2 LSM10 LSMEM1 LSMEM2 LTB LUM LXN LYPD1 LYPD6 MACC1 MAEL MAFA MAFF MAG MAGEB2 MAGED4 MAGED4B MALRD1 MAMLD1 MAN1C1 MAOB MAP1B MAP1LC3B2 MAP3K14 MARVELD1 MAST4 MBOAT1 MCF2L MCF2L2 MCIDAS MCM10 MCM2 MCM3 MCM4 MCM5 MCM6 MCM7 MDGA1 ME3 MEGF11 MEGF9 MEI1 MEIOC MELTF MFAP5 MGAM MGAM2 MGAT3 MGAT4A MGAT5B MGP MICB MKX MMP1 MMP10 MMP11 MMP13 MMP2 MMP9 MNS1 MOCOS MOCS2 MOV10L1 MRFAP1L2 MRPL46 MSANTD1 MSH2 MSI1 MSI2 MSMB MST1R MT2A MTCL1 MTERF4 MTHFD1 MUCL1 MX2 MXD1 MYB MYBL1 MYBL2 MYCN MYEOV MYL11 MYL7 MYL9 MYLK MYLK4 MYO10 MYO16 MYRFL MYZAP N4BP2L1 NAALADL2 NATD1 NCCRP1 NDUFV2 NECAB1 NECAB2 NEK8 NELL2 NES NEU1 NFATC2 NFE2L3 NFKB2 NHERF1 NHLRC4 NHS NHSL2 NIBAN1 NKAIN1 NLRP11 NLRP2 NLRP6 NMRK1 NOP10 NOS3 NOTCH4 NPNT NPTX1 NPY5R NR0B2 NR2F1 NR4A2 NR4A3 NR5A2 NRF1 NRGN NRIP1 NRM NRP1 NRROS NRTN NT5DC1 NT5E NT5M NTN3 NUAK2 NUDT8 NUPR1 NUTM2B NXNL2 NXPH4 OAZ3 OBP2B ODAD3 OGDHL OLFML2A OPRD1 OPRL1 OPTC OPTN OR2A7 OR2I1 ORC1 OSBPL10 OSTF1 OTULINL OVGP1 OXCT1 P2RX1 P2RX4 P2RX7 PABIR3 PABPC1L PABPN1L PADI2 PADI3 PAG1 PAICS PALD1 PALLD PALMD PAOX PAPSS2 PAQR8 PARD6B PARM1 PBX1 PBX3 PCBP3 PCDH1 PCDH10 PCDH19 PCDH7 PCDHAC1 PCDHB3 PCDHB8 PCDHGA10 PCDHGA11 PCDHGB2 PCDHGB6 PCDHGC4 PCLAF PCNA PCSK4 PCSK9 PCYOX1L PCYT2 PDE2A PDE4A PDE9A PDGFA PDGFRB PDK4 PDLIM3 PDZD4 PDZK1 PDZRN3 PFKP PGBD5 PGLYRP2 PGM5 PGR PHF19 PHF7 PHLDA1 PHLDB2 PHYKPL PIF1 PIGZ PIK3C2G PIK3CD PIM1 PITPNC1 PITPNM2 PITPNM3 PKDREJ PKIB PKM PKP1 PLAAT3 PLAAT4 PLAC8 PLAT PLD1 PLEKHD1 PLEKHG1 PLEKHG4B PLEKHH2 PLGLB1 PLIN4 PLIN5 PLK2 PLSCR4 PLXNA4 PLXNC1 PLXND1 PMEPA1 PMP22 PNMA2 PNPLA1 PNPLA3 PODXL POLA2 POLD1 POLR3GL POPDC1 POPDC3 POSTN POU1F1 POU3F1 PPARGC1A PPFIBP2 PPM1J PPP1R14C PPP1R3C PRDM12 PRELP PRIM1 PRIMA1 PRKAA2 PRKAR1B PRKCA PRKG2 PROB1 PROM1 PRPS2 PRRT2 PRRT4 PRRX1 PRSS23 PRTFDC1 PRTG PSMB10 PSMB3 PSMB8 PSMB9 PTGES PTGES3L PTH1R PTP4A3 PTPRE PWWP3B PXDC1 PYGL RAB24 RAB27A RAB27B RAB30 RAB31 RAB37 RAB3GAP1 RAB3IL1 RAB9B RAD51AP1 RAD54L RAMP1 RAP1GAP RAPGEFL1 RAPH1 RASGRF1 RASGRP1 RASL10A RASL10B RASL11B RASSF2 RASSF8 RBBP8 RBBP8NL RBL1 RBM24 RBPMS2 RCN3 RDH12 RECK REEP1 REEP6 RELB RELL1 REPS2 RERG RET REXO5 RFC2 RGL1 RGS11 RGS22 RGS5 RGS8 RHEBL1 RHOBTB1 RHOBTB2 RHOQ RIBC2 RIIAD1 RIMBP3 RIMBP3B RIMS4 RIN1 RIPK3 RMDN3 RNF144B RNF145 RNF157 RNF187 RORC RRAS RRM1 RRM2 RTL5 RTP4 RUNX2 RWDD2A RYR1 S100A7 S100A9 S100P SACS SARS1 SAT2 SBK1 SCCPDH SCD SCD5 SCIN SCN1B SCNN1B SCNN1G SCRT1 SCUBE2 SCUBE3 SCX SCYL2 SDC1 SDCBP2 SDK2 SEC31B SECTM1 SEMA3B SEPHS2 SEPTIN3 SERPINA5 SERPINB8 SERPINI1 SESTD1 SFXN2 SFXN5 SGCD SGCG SGK3 SH2B3 SH2D5 SH3BGR SH3BP5 SHANK1 SHANK3 SHC4 SHD SHISA2 SHLD1 SIGLEC15 SIX2 SIX5 SKIDA1 SLC11A1 SLC12A3 SLC12A4 SLC13A4 SLC14A1 SLC16A6 SLC16A7 SLC17A9 SLC1A1 SLC1A2 SLC22A31 SLC25A1 SLC26A2 SLC26A7 SLC29A1 SLC2A4 SLC35D3 SLC38A3 SLC39A6 SLC39A8 SLC44A5 SLC47A1 SLC5A11 SLC5A5 SLC5A8 SLC66A3 SLC6A1 SLC6A6 SLC7A2 SLC8A1 SLC9A4 SLCO1A2 SLFN5 SLIT3 SLPI SLURP1 SMAD3 SMC1B SMIM11 SMIM32 SMIM45 SMKR1 SMOC2 SMS SMTNL2 SMYD3 SNTB1 SNX22 SNX7 SOAT2 SOCS2 SOCS3 SOHLH1 SORBS1 SORCS2 SORL1 SOST SOWAHA SOX8 SOX9 SP5 SPANXA1 SPANXA2 SPARC SPATA24 SPATA31C2 SPC24 SPEG SPINK4 SPIRE2 SPMIP9 SPOCK1 SPRR1B SPRY4 SPX SQLE SRGAP1 SSC5D SSTR2 SSTR5 SSX2B ST3GAL5 ST6GAL2 ST6GALNAC4 ST6GALNAC5 ST8SIA4 STARD13 STC1 STEAP1 STEAP4 STON2 STOX1 STPG3 STRIP2 STUM STX11 SUCNR1 SULT1C2 SULT2B1 SUSD3 SVIL SVOP SYDE1 SYNDIG1 SYNE3 SYNPO2 SYT1 SYT10 SYT12 SYT13 SYT8 SYTL2 SYTL4 SYTL5 TAC1 TAFA5 TAGLN TBATA TBC1D10C TBC1D9 TBX19 TBX4 TBXA2R TBXAS1 TCEA1 TCF7 TCIM TCIRG1 TCN1 TDRD9 TEKT5 TENM1 TENM3 TERT TEX14 TEX19 TFAP2B TFAP4 TFCP2L1 TFPI TFPI2 TGFB1 TGFB1I1 TGFB2 TGFB3 TGFBI TGM1 TGM2 THBS1 THSD4 THY1 TIGD3 TIMP2 TK1 TLN2 TLR2 TLR5 TM4SF18 TMCC3 TMEM119 TMEM121B TMEM143 TMEM158 TMEM176B TMEM179 TMEM240 TMEM255B TMEM64 TMEM86A TMEM88 TMPRSS13 TMSB15B TMTC1 TNC TNF TNFAIP2 TNFAIP3 TNFAIP8 TNFRSF11B TNFRSF21 TNFSF15 TNNC2 TNNI2 TOMM20L TP63 TP73 TPBGL TPM1 TPSB2 TPSG1 TRABD2B TRAPPC5 TRAPPC9 TRIB2 TRIB3 TRIL TRIM29 TRIM3 TRIM55 TRIM68 TRIP13 TRPC6 TRPV6 TSPAN5 TST TUBA1A TUBA1B TUBA3D TUBA3E TUBB TUBB2B TUBE1 TXNRD3 TYMP TYMS UBA7 UBE2T UBR7 UGT1A6 UGT2B15 UHRF1 UNC5A UNC5B UNC5C UNG UQCC3 USH2A VANGL2 VASH1 VASH2 VCX3A VGLL3 WFIKKN1 WIPF1 WIPF3 WNT10A WNT10B WNT3A WNT5B WTIP WWTR1 XAGE1B XBP1 XKR3 XKR7 YPEL1 ZAP70 ZBED3 ZBED6 ZBP1 ZBTB47 ZBTB7C ZCCHC12 ZCCHC24 ZDHHC14 ZDHHC22 ZIC2 ZIC5 ZKSCAN7 ZMYND15 ZNF365 ZNF367 ZNF385B ZNF385D ZNF469 ZNF488 ZNF513 ZNF577 ZNF703 ZNF713 ZNF716 ZNF732 ZSWIM4

Column: FEBS-293-6843-s001.xlsx-Table_S6-Table_S6_Differentially_expressed_proteins_in_MCF7_cells_cultured_at_5_O₂_versus_18_O₂_in_DMEM
Genes (44): AARS2 ALDOA AP3D1 APRT BLVRA CDK5 CEBPZ CYCS DPP7 EIF4G2 ENO1 ERO1A FAM3C GAPDH GPI HACL2 HDHD5 HK2 HMGB2 HNRNPH3 IFIT1 INF2 IPO4 P4HA1 PFKP PGAM1 PKM PMM2 PPAT PTRH2 RAB3GAP2 RFC5 RPS28 SLC1A5 SMARCB1 TFG TJP1 TPD52 TRIM37 TSG101 TUBB3 YLPM1 ZMPSTE24 ZPR1

Column: FEBS-293-6843-s001.xlsx-Table_S6-Unnamed_1
Genes (27): AFTPH ALDOA AP3D1 CDK5 CEBPZ CYCS DPP7 ERO1A FAM3C HACL2 HDHD5 HK2 HMGB2 IFIT1 INF2 IPO4 P4HA1 PGAM1 PMM2 PTH2 RFC5 SMARCB1 TFG TPD52 YLPM1 ZMPSTE24 ZPR1

Column: FEBS-293-6843-s001.xlsx-Table_S7-Table_S7_Differentially_expressed_proteins_in_MCF7_cells_cultured_at_5_O₂_versus_18_O₂_in_Plasmax
Genes (62): ABAT ACAA1 ALDOA ANXA2 ANXA3 BOLA1 CALM1 CAMSAP3 CLU COMT CSNK2B DDX3X DDX5 DHRS2 EIF5 FAHD1 FASN FDFT1 FDXR GAPDH GEMIN5 GSN HADHB HOOK2 HSPB8 HYOU1 ISG15 KPNA2 KRT17 LDHA LMNA MACROH2A1 MCM6 MOCS2 MRPL24 MVP NAPA NSL1 NUBP2 OSBPL9 PAIP2 PCYOX1 PDS5B PGK1 PPP2CA PRDX3 PRDX5 PRMT6 RPL22 RRM2 SAMHD1 SIRT1 SMC2 SOD2 SPTBN1 TFRC THUMPD3 TRIM37 TRMT112 UQCRC1 VDAC2 WRNIP1

Column: FEBS-293-6843-s001.xlsx-Table_S7-Unnamed_1
Genes (36): ALDOA ANXA2 ANXA3 BOLA1 CALM1 COMT CSNK2B DDX3X DDX5 DHRS2 FAHD1 FAS HADHB HOOK2 HSPB8 HSPE1 HYOU1 ISG15 LDHA LMNA MCM6 MVP NSL1 NUBP2 OSBPL9 PAIP2 PDS5B PGK1 PPP2R1A PRDX3 PRDX5 SMC2 SPTBN1 TFRC UQCRC1 VDAC2

Column: FEBS-293-6843-s001.xlsx-Table_S8-Table_S8_Differentially_expressed_proteins_in_MCF7_cells_cultured_in_Plasmax_versus_DMEM_at_18_O₂
Genes (221): ABAT ACAA1 ACAT1 ACO2 ACTN1 AGR2 AHSA1 AKR7A2 ANXA2 ANXA3 ANXA4 APRT ARFIP2 ASNS ASS1 ATP13A1 ATP1A1 ATP1B1 ATXN10 BAG3 BTF3 BZW2 C11orf68 CACYBP CAPG CAPRIN1 CBX3 CBX5 CCT2 CCT5 CDC42 CDK1 CIRBP CLIC1 CLIC3 CLIC4 CNP COMT CSDE1 CSE1L CYB5R1 CYCS DDX17 DDX5 DECR1 DHPS DHRS2 DHX40 DNAJA1 DPP7 DUT DYNLL2 ECI1 EEF1A1 EEF2 EHD1 EIF2AK2 EIF3B EIF3D EIF3H EIF4A1 EIF4G2 EIF5 EPPK1 ETFB F8A2 FAHD1 FASN FDFT1 FDXR FIS1 G6PD GART GIGYF2 GOT1 GSDMD GSN GTF2I GTF3C3 GZMB H1-0 H1-10 H2AZ1 HAT1 HEATR6 HID1 HMGB2 HNRNPA0 HNRNPC HOOK2 HPDL HSP90AA1 HSP90AB1 HSPA8 HSPB1 HSPH1 IFIT1 IFIT3 IFIT5 IPO7 ISG15 ISOC2 IVD KPNA2 KRT17 KYNU LMAN2 LOC102724560 LONP1 MACROH2A1 MAP4 MAT2A MAT2B MCM2 MCM3 MCM4 MCM6 MCM7 MDH2 MVP MX2 MYBBP1A MYH14 NAGK NAMPT NCAPH NDUFA8 NHERF1 NMI NT5C NUDT1 NUDT2 OAS2 OAS3 OAT OGDH OTUB1 PAFAH1B3 PAIP2 PARP9 PCK2 PCYOX1 PDXK PGD PKMYT1 PLD3 POLA1 POLR3C PON2 PRDX3 PRMT6 PRPF3 PSME1 PSME2 RAB1B RAP2B RHOG RIGI RNF213 RPL11 RPL13 RPL15 RPL21 RPL22 RPL22L1 RPL30 RPL32 RPL36A RPL4 RPL6 RPL7 RPL7A RPLP2 RPRD1B RRM1 RRM2 SAMD9 SAMHD1 SARS1 SCD SCP2 SF3B4 SFN SGPL1 SH3GLB2 SLC1A5 SLC25A11 SLC3A2 SMARCA5 SMC2 SMC4 SNU13 SPC24 SSR1 STAT1 STK24 TAPBP TELO2 TFRC THUMPD3 TK1 TKT TMED2 TP53BP1 TPD52L1 TPT1 TRA2B TRIM37 TRMT112 TSN TUBB3 TXNRD1 TYMP UBAP2L UBE2L6 UBR7 UGDH VDAC1 VDAC2 YARS1 YWHAB

Column: FEBS-293-6843-s001.xlsx-Table_S8-Unnamed_1
Genes (127): ACAT1 ACTN1 AGR2 AHSA1 ANXA2 ANXA3 ANXA4 ASNS ATXN10 BAG3 BTF3 CAPG CBX3 CBX5 CDC42 CDK1 CIRBP CLIC1 CLIC3 CLIC4 CNP COMT CSDE1 CSE1L CYCS DDX17 DDX5 DECR1 DHRS2 DHX40 DPP7 DUT ECI1 EEF1A1 EEF2 EHD1 EIF3B EIF3D EIF3H EPPK1 ETFB FAHD1 FAS FIS1 G6PD GSDMD GTF2I GZMB H1-0 H1-10 H2AZ1 HAT1 HID1 HMGB2 HNRNPC HOOK2 HPDL HSPB1 IFIT1 IFIT3 IFIT5 IPO7 ISG15 ISOC2 IVD KYNU LMAN2 LOC102724560 MAP4 MAT2B MCM2 MCM3 MCM4 MCM6 MCM7 MVP MX2 MYH14 NAGK NAMPT NMI NT5C OAS2 OAS3 OAT OTUB1 PAIP2 PARP9 PDXK PLD3 POLR3C PON2 PRDX3 PRPF3 PSME1 PSME2 RAB1B RAP2B RHOG RIGI RPL21 RRM1 SAMD9 SCD SCP2 SF3B4 SGPL1 SMC2 SMC4 SPC24 STAT1 STK24 TAPBP TELO2 TFRC TKT TMED2 TPD52L1 TPT1 TRA2B TSN TST TXNRD1 UBR7 UGDH VDAC1 VDAC2

Column: FEBS-293-6843-s001.xlsx-Table_S9-Table_S9_Differentially_expressed_proteins_in_MCF7_cells_cultured_in_Plasmax_versus_DMEM_at_5_O₂
Genes (135): AARS1 ABAT ABRACL ADAR AGR2 AIP ALDH1B1 ALDH9A1 ALDOC ANXA2 ARMC10 ASNS ASS1 ATP1A1 ATP1B1 ATP5MF ATP5PB ATXN10 BAG3 BCLAF1 BSG CALHM1 CAPG CBX5 CCT6A CHD3 CKB CNP COMT CRABP2 CRK CSNK2B DBI DHRS2 DHX40 DNAJC10 DTX3L DUT EIF2AK2 EPPK1 FABP5 FBP1 FIS1 FKBP8 GAPDH GIGYF2 GOT1 H1-0 H1-10 HACL2 HID1 HK2 HMOX2 HNRNPA0 HNRNPA3 HNRNPU HSBP1 HSP90AA1 HSP90AB1 HSPB1 IDH2 IFIT1 IFIT3 IPO11 ISG15 KRT17 KYNU LDHA LGALS1 LGALS3BP MAP4 MOCS2 MYH14 NHERF1 NOP58 OAS1 OAS2 OAS3 OAT OTUB1 P4HA1 PARP14 PARP9 PCK2 PDCD4 PEBP1 PFKP PGD PGK1 PKM PKMYT1 PRXL2A PSME1 PSME2 PYCR3 RAB1B RBM14 RDX RIGI RNF213 RPL10A RPL13 RPL14 RPL15 RPL35A RPL4 RPL7 RPS15 RPS24 RRM2 RRS1 SAMHD1 SARS1 SCARB2 SCD SF3B4 SF3B6 SFN SLC27A3 SLC3A2 SPC24 STAT1 TAPBP TK1 TKT TRIM21 TRIM25 TUBB3 TUBB6 TXNRD1 UBAP2L UBE2L6 UGDH YARS1 ZMYM3

Column: FEBS-293-6843-s001.xlsx-Table_S9-Unnamed_1
Genes (73): ADAR AGR2 AIP ALDOC ANXA2 ASNS ATXN10 BAG3 C6orf58 CAPG CBX5 CCT6A CHD3 CNP COMT CRK CSNK2B DHRS2 DHX40 DTX3L DUT EPPK1 FABP5 FIS1 FKBP8 H1-0 H1-10 HACL2 HID1 HK2 HMOX2 HNRNPU HSBP1 HSPB1 IFIT1 IFIT3 IPO11 ISG15 KYNU LDHA MAP4 MAT2A MYH14 NOP58 OAS1 OAS2 OAS3 OAT OTUB1 P4HA1 PARP9 PDCD4 PEBP1 PGK1 PIN4 PSME1 PSME2 RAB1B RBM14 RIGI RPL14 RRS1 SCD SF3B4 SF3B6 SPC24 STAT1 TAPBP TKT TRIM21 TXNRD1 UGDH ZMYM3
